Paper: PMC5432314
Source: Rummagene, which extracts columns of genes from supplementary tables. Genes are given as human symbols even where the study used another organism, and not in the table's order.

Column: oncotarget-08-27007-s003.xlsx-Sheet1-Gene_Symbols
Caption: the druggable proteins as putative targets for composite compounds contained in the 10 herbs (**Supplementary Table 3**)
Genes (1893): RXFP2, NFKB1, SPTAN1, MEF2A, ALDOC, SAFB, ADRB1, B2M, DCTN2, MMP3, ERN1, PLCB1, ESRRG, GOLGB1, HCK, LPL, CASP3, CD320, CHRNA7, KRT16, FARSA, CDKN1B, PTK2, APOA2, EPHA4, AP1B1, NEUROG3, CYC1, CRTC2, DYNC1H1, FGF7, LIPE, SRSF11, MYO10, SLC22A1, E2F4, UBC, BPNT1, RIPK2, CARS2, ACBD3, GIPR, IL6, CYP2D6, AIFM1, CH25H, KCNH2, KLK10, CES1, RHOD, GMPS, RBP7, BMX, SQLE, GPAM, CYP2C8, EPHA2, IL2RB, GRIA1, NADSYN1, ACSM3, IDI2, FGF10, HSD17B12, RETSAT, PLAUR, RET, SCP2, CLN8, ELL, ABCA12, GGT7, OFD1, NDUFC2, PROK1, PDHA1, ADH7, CCKBR, NR0B2, TCF7, TXK, HIRA, LCK, BCO2, DES, CCNT1, SLC25A40, BMPR1A, CASP7, P4HA1, ABCA7, ARF6, SLC29A3, SLC33A1, ATP1A1, DDX21, MAPK3, SETBP1, AHR, RPS7, STOM, RAB7A, SPTA1, CALCOCO1, DNAH8, KLK1, COL1A1, GAP43, PRKCE, KDR, FGFR3, FOSL2, SPTBN4, INSR, UCP3, SPP1, KDM5B, SLC6A4, CHRM5, ACSBG2, CRAT, NQO1, IGF2, ITPKC, ETV3, NKAIN3, CTSA, GPER1, SFTPD, PFKL, ACSM2A, MAT2B, GPRIN3, ACSL3, LARS2, DEGS1, HMOX1, CLCN5, ITGB5, CCN2, ASAH2, DHRS9, ZHX2, RPS6KA5, MMP16, C5AR1, ALDOA, ATRIP, AKAP9, BPIFA1, IRAK4, CDH2, DUSP1, BAP1, LIG1, GYS2, APOC3, ALMS1, AKT1, CNTRL, KHK, E2F3, NCEH1, APOL1, NR3C2, SLK, P2RY11, ACAT1, ALDH1A1, NFYA, ITGAL, AP2A2, GCLC, MBTPS1, HSD17B4, CTNNA2, EEF1E1, NMRK2, APOA1, GAPDH, NOS1, ACTB, DCC, CASP6, GLDC, MST1R, CHRM4, ANAPC2, CTSB, PPP1CA, SLC7A1, SDK2, GRIN2A, SRRM1, CELA1, PARP1, YES1, P2RY8, PLTP, GRK2, GFPT1, NR4A1, CKAP5, PIK3R4, NPFFR2, CSTB, PFAS, ICAM1, RPS3, JUP, PLAU, RAD51, CSN3, QTRT1, CCNG2, KIFAP3, CERS5, GLUD2, POLR2K, RPS6KA3, GNRHR, FPR2, NQO2, RPA1, SH3GL2, AICDA, PLCXD3, MTHFD2, SLC38A5, MAOA, GRP, PLK1, HSD17B2, BACE1, MAPK8, AMPD3, PON1, LIG3, FGF19, ISYNA1, FAS, ADSS1, GCNT2, CHKB, PCNT, CHRNA4, HSPA4, PLK4, UGT1A1, G6PD, AMPD2, PDE4A, RPS6KC1, PRKAA1, FADS1, MAPK12, PTGS2, OPRK1, GLA, CREB3L1, LPAR6, OSGEP, APOE, LPA, NCOA1, POMC, BAD, PDE6D, CSHL1, F10, GPLD1, HTR7, E2F1, FOXO1, RPS24, ARF1, GGT5, FSHR, AP1S1, DCTN3, CERS2, ATP1B2, SPHK1, EDN2, ADM, RNF138, CDC45, SLC25A1, ACSS1, SCARB2, ADH4, CYP1A2, CHDH, ALDOB, SFTPB, PPT1, SLC28A3, GPHN, BMPR2, CHRNA2, EGR1, POLR2J, CERS6, CD36, PLCXD1, GAD1, PIK3C2A, ITPA, APOC1, HAUS7, GABRA5, P2RY14, STARD4, ANAPC1, SOD1, PLCH2, GCG, DHODH, NT5C2, PFN1, MMP13, PTGDS, GSTM1, POLR3B, LRIF1, POLR2B, EPHB2, NFATC3, STYK1, ABCD2, CEP72, APOBR, PATE1, KCNMA1, C9, NEU3, FUT3, APC, HSD3B1, RLBP1, HTR2B, PRTFDC1, SMAD3, PPA1, PPP2CA, OPRD1, GHRH, CYP11B1, PSMD3, EDNRB, M6PR, DCT, CYP4B1, OBP2A, GPC1, ALOX5, UBA7, CETN2, NEUROG2, AP1G1, KCNH6, SCD5, SEMA3A, GNAI2, IL1R1, GYPA, HTR2C, GNPDA1, LPCAT1, FAU, SRC, HAS2, UCP1, PLA2G2A, IL1A, PFKFB2, JAK3, AFG3L2, FPGS, CCNE1, CD68, ALDH7A1, GAS6, SPATA7, NR2C2, PLCG1, RPS14, OSBP, UCN3, PCDHGB3, GAST, CSTF3, PLCG2, KIF2C, RDH8, STK24, PPP1R1B, DBI, ELOVL6, TRIM26, FBP1, CDK6, MYBBP1A, SPINK1, ITGB3, PKM, UNC5C, SLC22A2, HAS1, APOBEC1, SERPINC1, PDIA3, ANXA1, XCR1, MTRR, ODF2, MAP2, F2R, SFTPC, F7, CLU, PDK3, ADH1A, ESRRA, IGFBP7, SCGB1A1, KPRP, PIK3CD, RPS6KA1, POLR3K, CYP26B1, DDR2, DCK, LIPH, PANX1, NCF1, POLR2E, CTH, PNP, NPPB, ORM2, TRPV1, NTSR1, PHGDH, PRKAA2, DHFR, NPTXR, CTPS2, CBL, GREB1, PTH, ANXA6, PTEN, MTMR1, CYP19A1, NSMF, ADIPOQ, AACS, PRSS3, PLA2G2E, AIMP2, DGKA, SRSF6, RPS6KB1, SEC14L2, NPFFR1, HTR6, PRNP, IFI30, LCN8, KCNN1, NFE2L2, GPT2, MAG, PPM1L, GPR65, ARPC3, OLR1, DBF4, HRH2, CER1, CEP41, ALDH3A1, MAPK10, SERPINA1, G6PC1, LDHB, STC2, CDK5RAP2, CDC20, MCM3, RPS28, IDI1, POLB, HADH, DLL4, FOXO3, CFTR, BECN1, ATP2B4, BCL2, DARS1, LCAT, FOS, KCNJ11, GGT1, PIPOX, SDHA, PIP4K2A, NUDT2, PMS2, RELN, PDYN, CDKN2A, FAM184B, CASP8, SSNA1, KATNAL2, DHX38, NPM1, YWHAG, CEP63, CEP152, NR5A1, RBL2, CD38, DNPEP, PPP3CA, FABP1, POLK, AR, SSTR2, PIGR, AREG, PNLIP, RPS6KA6, SLC10A1, ACVR1B, NFIA, EGFR, PPIF, SRSF2, FTHL17, BCL10, CXCL11, RBP5, RDH5, ADRA2B, ARPC1A, ITPK1, ACSL6, LRAT, PTPN1, MAOB, DPYSL5, AIMP1, STARD3, DNMT1, SPAST, EDN3, NEIL1, DDX42, RXFP1, POLR3A, PEX6, ABCA1, OCRL, RBP1, CYP2A6, MT-ATP8, MTMR2, CDS2, SPTBN2, PPCDC, CTNNA1, OGN, TYRO3, ATP2B3, CALD1, LIPG, NFIB, GABRA3, AOX1, RNLS, MAP2K4, NANS, RBM12, NGF, BST1, CDH5, ALDH9A1, PTAFR, IVL, AKAP5, POLI, LTF, ATP5PD, DIO2, ROCK2, ALPL, PAPSS1, CERT1, LCP2, SYK, MMP10, PCYT2, NCOR2, FCER2, SEMA4D, HRH1, APOL3, RRM2, EDN1, COX5A, SELENOI, NKPD1, PFKM, SGMS2, INSRR, SERPINF1, SLC25A17, GSDME, DSP, TYRP1, ISX, TEK, FABP6, EIF6, PGF, SPEN, MCM6, ADCY2, RPS6KA4, POLR1E, RCN1, CEP192, PLCB3, PPARA, CD80, ATP5F1B, POLR3C, CASR, IPMK, HARS1, LHB, MAPK4, CDON, CHMP2A, CALB1, TKFC, HSPD1, YWHAE, CYP26C1, ADRA1A, PLAT, FABP4, APBB1IP, APOF, YWHAB, DBT, TTK, RNASE2, SIRT1, HEATR6, PLEK2, REN, BMP2, CDS1, CAT, ACACA, ADH6, LIPA, EEIG1, ACACB, CDC25B, MTHFD1, CDK7, NPY5R, CDK9, MCEE, HSD17B7, DGKB, LDHA, GRM2, LGALS1, ACVR2B, CASP9, CANT1, HSPA2, POLR2L, PLPP5, EDNRA, POLR3H, MGA, SANBR, BCAR1, ABCA10, PAPSS2, SUMO1, MAGED1, UBE2C, LIPT1, CDK4, MC2R, ATP1A3, SRSF12, PROKR1, ALDH5A1, ADRA2C, ESRRB, EPHB3, MVD, P2RY2, CEP43, MCM7, RARB, NFKBIA, GOT2, SFTPA2, KISS1R, IGFBP5, P3H3, DPP4, AP2A1, RASA1, CAV1, PDX1, ACER1, ABCB6, NKAIN4, IRF6, NMBR, PLCH1, ACSM1, MAPK13, NFKBIB, OTC, LIG4, KISS1, MFN2, ABCD1, XDH, AMPD1, ERBB4, KAT5, PRPS1, ACVR2A, PHEX, RPS29, BCKDHB, OVGP1, CD79A, ATP8A1, FTMT, SLCO2A1, CDC42, PRKCG, MCM10, GPX5, PECAM1, IAPP, TNF, LDLR, PAK2, CEP290, AARS1, GLYAT, NCBP1, ACSM5, ADH1C, ELN, CCNB1, SLC25A10, ADRA1D, MCC, RPS9, PDC, CTSD, ATP5F1C, DEGS2, CFLAR, PRKAB2, GPX4, CRX, APOA4, PI4KB, RPS13, GET3, ADCY7, PRDX1, PTGES, APOM, BAZ1B, MCM4, BAX, AAGAB, CP, CGB1, GABRA6, RICTOR, NINL, ACVR1, POLR3E, CD163, UCK2, CXCL10, PRODH, AP1S3, FGF18, PAM, CYB5A, FBXO5, MACROD1, GPR161, C10orf90, AP2S1, FGFR4, UCP2, CTNNB1, APPL1, POLR1C, PGAM1, GPR85, PLCZ1, CNP, GLYATL1, PDE4B, LATS1, LIMK1, CEP70, MBP, CSTF2, SC5D, UGCG, NR3C1, DPYSL2, CDKN1A, AKT1S1, ALOXE3, SERPINB3, EMX1, SKAP2, RUNX2, EEF2K, NME7, SLC15A1, MMP9, ITPKA, ROS1, ELOVL5, RNASE1, BIRC5, PCYT1A, DPYSL3, MAT2A, CD14, SCN5A, IL13, NR1I2, CDA, RIMBP2, CTLA4, PDK2, ACSL4, CDC16, ANAPC4, MGLL, CDC6, PIK3CG, BASP1, MYL6, PGK2, ITPKB, PYGM, PAQR9, UAP1, MTMR6, TFDP1, P2RY6, PIK3R5, ADORA2A, GRAP2, CYP1B1, FA2H, ARHGAP39, MT-ND6, BTK, TIAM1, NPPA, TLR4, RPS6, SMTN, FCSK, CATSPERB, MARS2, NDUFAB1, ACHE, NUF2, SLCO1B1, FCER1G, PCYT1B, GABBR1, SUPT20H, EPO, MEF2C, U2AF1, GEN1, CDK2, PXYLP1, NTN1, GCGR, PEMT, CAV2, CHST3, EGF, AGXT, FLT3, CCNA1, TNK2, GMPR, NMNAT2, SPAG8, PLCB4, TNFSF14, PAPPA, CETP, ENO1, CD47, MTDH, STARD10, BRCA1, FLCN, GPI, GSK3B, NTSR2, MBOAT1, AHSA1, PLD5, AOC1, ANPEP, PISD, SOAT2, TPTE2, MBTPS2, APOD, CERS4, GNMT, PRRT2, GCAT, PLXNA3, MVK, APOB, GPR132, SMAD2, AP1M2, HACL2, ADH1B, LCN6, ADCY6, SLC9A3, NCOA2, NPC1L1, ENO2, F2, NOS3, PLCE1, SPTLC3, MYC, ATP5F1D, CEP57, FGF20, ACADM, BLVRA, GPT, CD40LG, SLC22A11, PSMG1, MAPK7, POLR2H, RPS5, DMAC2L, CYP2E1, NME5, HTR2A, HSD17B1, ANXA5, EPHA1, PDE3B, OBP2B, ZDHHC23, OXA1L, OGDHL, FGFR1, QRFP, PLA2G4A, RBP3, ETNK2, GSR, ABI1, SPTB, ATP1A4, SLC44A1, ATP1A2, PTGES2, AK1, EPRS1, DCAF11, HNF4A, GOT1, PHKG1, SGSM3, MAP1LC3A, DHX8, GABRA1, NTRK3, CLYBL, GIPC1, SLC6A2, PTGFR, FLT1, GPR35, NAPEPLD, GYPE, SSRP1, POLR1D, DDIT3, PCDH8, ATG5, CAVIN2, CPE, SLC6A3, ACSL1, FCER1A, IGFBP6, LCN2, DGAT1, DUT, PPIAL4G, ACP6, AANAT, IRF3, LPAR3, NPC2, POLR2G, IGF1R, AFP, ARRB1, SARS2, CSN1S1, MOCS3, GJB1, MAEA, CYP4A11, PLCD4, MAPK14, OPLAH, SLC22A5, NME3, B4GALT1, KCNQ2, BDNF, SERPINE1, APOL2, TSC1, PNKP, RHO, EEA1, LSS, ALAS2, GYG1, SRSF9, PRDM2, ATM, MMP8, PI4K2A, PARVA, KCNJ1, OLFML1, MMP1, GSTM2, CTRB1, PDE3A, SHMT2, CDH22, SAT1, TIMP1, AMHR2, CRYGC, SLCO1B3, HSPA5, CYSLTR1, HSF1, DCAKD, PDK1, RIDA, LRP8, PC, KRTAP19-7, ARHGAP4, OGDH, PLD2, LEP, FOLH1, FASN, CDH11, ATP5F1A, PYGL, CBARP, ARHGEF1, MMAB, COP1, ADRB2, MYLK3, IL10, MAPK9, HSD17B6, CEMIP, MIXL1, SLC19A1, PAQR6, ARHGEF7, AP2B1, ANAPC10, GRIA2, CSNK1E, LDHAL6A, GCH1, ADRA1B, PECR, LRP2, HSD3B7, RLN3, KLK8, SRSF4, LPCAT3, GLI3, CD1D, ACSL5, INSIG2, CRMP1, FXYD2, SAA4, GSTP1, AMY2A, DYNC1LI2, GPRC5C, EPHB1, HPX, MARCKS, QPRT, PGK1, PAQR5, AK5, GNRH2, PANK4, PSEN1, AP2M1, INS, JAK1, DCXR, SDCCAG8, ASAH2B, SPHK2, CPD, PTGDR, KCNH3, PRL, ADH5, CHEK1, APOL4, ENO3, ANGPTL3, SRPK2, CCK, PPARG, ATIC, AIRE, DGAT2, CERS3, AXIN1, EPM2AIP1, ADRA2A, CCNA2, IRF1, MYLIP, ATP2C1, FGFRL1, SERPINA12, PTGIR, UCK1, E2F2, STAT1, SELE, NFASC, PTGS1, HTR3A, SLC38A2, CALM3, SMAD5, LTA4H, SHPK, IL18, ABCC3, CRCT1, CLPS, CDC26, AARS2, PMVK, CHKA, EFNA5, UCKL1, PDCD1, TBK1, NME6, ATP5MG, CA2, NTRK2, MDH2, FZR1, SEC14L4, TOP2A, HK2, STAB2, SLC29A2, NPEPPS, ABCA8, FGF9, ACSM4, ANK2, AKR1C1, ACOX1, KIRREL1, PLB1, ADORA1, IRS1, SPTBN1, CSK, DAPK1, P2RY10, PNPLA6, HSD17B10, CEP250, PCCA, AURKA, STARD6, CASP1, BCL2L1, BMPR1B, ALDH1A3, DCN, MTTP, PPBP, LGALS7, CSNK2A1, CERS1, MSMO1, MSX2, TNK1, PPIP5K1, ACSS2, DLL1, DMPK, EPHA6, PRKAG3, PIP5K1B, ANAPC11, CYP7A1, ENPEP, POLR2F, S1PR4, STAR, CLASP1, FGF22, ALK, IGFBP2, RXRB, ATP7B, STK11, ST6GALNAC4, NCBP2, FTL, RPS15A, ELOVL1, FRK, HIF1A, CYP3A43, PRKAG2, SDK1, DPP9, TRIM25, PPAT, HTR1A, POLR3F, RPS17, MMP2, S1PR5, CLSPN, KATNAL1, ERBB2, AOPEP, APOC2, NPY, SRSF5, LPAR1, DCAF5, AHCY, LEPR, SMN1, ANXA4, HBEGF, PRF1, RPE65, RGS9, GNRH1, ALDH18A1, POLR3G, CD44, KCNJ10, CEP164, PCSK9, PANK2, PSMD10, CCND2, ETNK1, KCNJ15, TRH, DGKD, MDH1, ABCA4, LPAR2, ALDH1A2, NR1I3, LHCGR, PLCD3, AGPAT5, LDHC, HSD11B1, GAL, SPN, PRIM1, PRKAR2A, SLCO1A2, CD55, HGF, ENPP7, HPSE, LCE5A, NTPCR, SLCO3A1, CD86, APOA5, CYP3A7, B3GALT1, ATP5PF, BAK1, PSMA7, INHBE, PZP, ABCB11, CNN3, ST8SIA2, HSPA8, NCAM1, ATP1B4, NMNAT3, LIPC, MMP12, SCG2, DUOX2, ERBB3, RPS19, ABCD4, PCNA, INPP5K, GSN, POLR2I, FGF6, SLC25A4, PLXNA2, ATP5IF1, GSS, A4GALT, ADRB3, CYP2C9, CCL11, LPAR4, DYNLT3, ITGAM, PCOLCE, COASY, NANOS2, HSPB1, GLS2, AKR1B10, GDNF, ITGB2, EPHA7, SDR9C7, SERTAD3, NDC80, CYP1A1, MBOAT2, SEPHS1, NUMA1, CYP27B1, ALDH2, CPT2, ADCY10, ENDOV, LBP, SLC2A1, CYP3A5, CEP76, PCTP, INHA, ORM1, PKIA, DDC, SHC1, P2RY4, GNE, ME2, PANK3, SFTPA1, DECR1, COL1A2, IRS2, LCT, MUC1, IGFBP1, IL2, ARPC4, INSIG1, ERG, GAD2, IL4, NRIP1, LDLRAP1, PSMA5, CLTB, HKDC1, RARS1, CYP11A1, FGF3, SLC35A2, AGT, CHEK2, CEP78, PSME3, ZAP70, SMG1, TP53, LTK, OAT, POLR2C, CCNT2, GGPS1, TM7SF2, EMD, NEU1, CSNK1G2, PDPK1, KIDINS220, MAPK1, ACSS3, PRKDC, GJA1, PLG, BPGM, SLC7A4, CPT1C, GFAP, MCL1, EPHX2, MYL2, CREB1, AFM, PTGER3, MCAT, FLG, GLRX, ATP5PO, MTMR14, S1PR1, P2RY12, GYS1, JAK2, RIPK1, CCDC91, FNTA, CSN2, ABL2, RPS16, MAPK11, APP, TRPM2, TF, PRKAG1, CYSLTR2, DYNC2H1, ANGPT1, PRKD1, CMPK2, PTK6, GLUD1, LMOD1, ABCA6, PF4, RPS6KB2, PDHX, ADK, IFNG, CCL5, PLCB2, B3GALNT1, UBL4A, EXT2, IGFBP4, LYZ, SPAG11A, ALDH1B1, GM2A, PYY, CYB5D2, PRKCD, ANAPC7, SMS, CDK5, ACE, NPS, POLR2A, GALC, LCN1, GLRA3, MBD2, PSAP, MTR, KIF1A, IFI27, SCT, SAFB2, USP39, CDKN3, CTSC, SUPT16H, SLC29A4, ESR2, AMDHD2, CERK, CYP3A4, DPYD, MYCN, SQSTM1, CEP135, ABAT, HSD17B14, ACER3, DAO, SRSF3, FGF4, PDGFRB, CYP8B1, JAG1, CDC23, LIN9, APOL5, CHRM3, GTPBP1, ABCG2, FNIP1, EEF1A2, APRT, CEACAM1, UBIAD1, FGFR2, AP1M1, ODC1, PDK4, GAL3ST2, EPHA5, CDK15, ABHD6, DYRK1A, CCL2, ADCY8, ABCA9, PITPNA, MCM5, MAPK8IP2, PTDSS1, MGAT1, VCAM1, UBB, RARA, RYK, ACLY, BUB1, MIF, GLRA2, SACM1L, KNG1, SLC2A4, PHPT1, RBP4, FBN1, PLA2G6, SELP, SLC29A1, BNIP3L, RIGI, PAG1, APOC4, FOXM1, DIO1, FGF23, ASL, SOAT1, P2RY13, CRYGD, PCLAF, PRPS1L1, ACTA1, COMT, AP1S2, ASAH1, PTOV1, ADCY5, ITGA1, GUK1, GPR4, RPS21, RUNX1T1, C3, TPI1, APAF1, FN1, ADCY1, RPS20, KCNQ3, ADCY3, AKR1C2, GLRA1, DMD, UBTF, LPP, OXT, CDH15, CITED1, FDX1, NT5E, CAB39, OGG1, RBM8A, RPS8, CYP2B6, ARSH, KLB, SMAD9, EPHA3, VAV2, PCSK7, SLC22A3, GGT6, NKAIN2, PAK1, SPTLC1, FNTB, DRD1, PCDH12, PNPLA3, FSTL1, PFKFB4, SLCO2B1, DTNB, GRIN3A, ATP1B1, AKR1B1, AOC3, GABRA2, CHRM2, SPARC, HTR4, CMPK1, PIM1, STAT3, TAC1, FADS2, ADCY4, HSD11B2, BCO1, NCOR1, MAEL, MET, ATP5PB, DHRS4, E2F5, DIABLO, DGUOK, NEDD8, SULT1E1, HEXD, CYP17A1, ITGA2B, SOS1, GRN, ACAT2, AGK, SLC5A5, GET4, HSD3B2, GRPR, FGF1, EPHB4, MTMR7, NPC1, NT5C3A, BCKDHA, ADCY9, DLL3, CCND1, MINPP1, LITAF, RNPS1, ACTN2, PAEP, CARS1, CORT, QRFPR, CYP11B2, SLC45A2, PLPP4, MPO, NAMPT, MAT1A, IRAK1, DLAT, CCNE2, HERC5, HMGCR, KSR1, ABCA3, FGF5, EPHA8, CLDN4, CSTF1, ACSM6, SHMT1, CCP110, COL5A1, BDH1, CXCL2, SLCO1C1, POLR3D, HSD17B8, KYNU, SULT2A1, LYST, ALOX12B, CHGA, ADO, HPGD, GRIN1, SLC12A5, MMP7, CDC40, CCNH, CRHR2, ADM2, IARS1, INPPL1, FADD, PKLR, IVD, ARPC2, CHRM1, PAICS, SI, NFS1, IKBKG, SCD, SFI1, PLXNA4, GRK3, AVP, CTPS1, NEU2, ANK1, CS, PGAM2, RHD, PRKAB1, CYP26A1, ACVRL1, GATM, SRSF7, NARS1, AKR1C3, LRP1, RPA2, PPP2R5C, POLR2D, ANAPC5, CBX3, APOL6, BGLAP, CD69, UGT8, DHX16, LDHAL6B, CRP, SPTLC2, RPS15, TLR2, NMNAT1, PRPS2, RNF14, CRH, ARPC1B, PTPN6, STARD5, ABCA2, ILK, ADA, FLT4, DHCR7, RPS23, PLD1, AXL, CYP46A1, MALT1, PPP5C, IRF7, TFAP2A, DARS2, VEGFA, LOC102724197, RBP2, MTG1, HMGCS1, PROK2, ASNS, S1PR2, CYP39A1, PFKFB1, PRKCA, ADSL, ARSA, NPSR1, SAP18, AK2, TYR, SLC27A5, ALB, MTMR3, WASL, SHC2, PTPN22, SP1, ATP2B1, RB1, GALNT2, GJB4, DPYSL4, TDG, ATAD2, ABCA5, GDA, FRY, MLN, AGXT2, PFKFB3, FIG4, OPRM1, GGH, FEV, HLCS, CREM, RPS10, NEDD1, ADORA2B, PANK1, ACER2, PTDSS2, POLE, TRPC4, SPRR2D, ASS1, IGFBP3, ABL1, UTS2B, BMP6, S1PR3, CSNK1D

Column: oncotarget-08-27007-s004.xlsx-Sheet1-Gene_Symbols
Caption: predicted in the 10 herbs and their candidate breast cancer-related targets are shown in **Supplementary Table 4**
Genes (63): HSD17B1, CCND2, SRC, CDK9, AKR1C1, RAB7A, PTPN22, PIK3CG, KDR, STAT1, FNTA, RUNX2, IL10, EGFR, HSPB1, ESR2, TNF, SMAD9, IGF1R, EGF, BAX, MMP3, EPHA2, MMP2, BCL2, ERBB3, AKT1, ZHX2, CDK6, DHFR, LHCGR, PTK6, SULT1E1, RET, PARP1, ERBB2, FLT1, CASP9, CASP3, CCND1, CDH2, SQLE, CDK4, CCL2, PRL, CYP19A1, STAT3, RXRB, IL6, CYP1B1, CSNK2A1, CCL5, CCNB1, MMP9, TOP2A, FABP1, NFKB1, MMP1, MUC1, VEGFA, CYP11A1, BAD, GGH

Column: oncotarget-08-27007-s002.xlsx-Sheet1-Gene_Symbol
Caption: that were widely quoted. More detailed information of these BC targets was listed as **Supplementary Table 2**
Genes (95): CSNK2A1, SQLE, CYP19A1, TBX3, TPBG, MUC1, TOP2A, AKT1, TYMP, BAX, RARG, CCND3, PIK3CG, CCL5, TP53BP1, SMAD9, XBP1, NFKB1, GRB7, CDK9, SCUBE2, FABP7, NCOA3, TNF, EPHA2, ERBB3, PRL, KDR, AKR1C1, FNTA, SRC, EGFR, CDH1, GPNMB, NRG1, IGF1R, MMP2, CA12, BRCA2, TUBB, KRT8, MMP9, IL6, CBFB, MMP1, PRLR, RET, GGH, SULT1E1, PTN, GATA3, PTPN22, CASP9, CYP1B1, ERBB2, PLAUR, PRKCG, KRT5, VEGFA, MAP2K1, TEP1, HSD17B1, PPARA, LHCGR, PTK6, STC1, DHFR, ST14, PDGFRA, ENG, STS, PTPRD, RAB7A, VIPR1, MDM2, PIK3R1, TRIM29, CDK6, SF3B1, CCND1, CCL2, ZHX2, VDR, CDC25A, CA9, RUNX1, CASP3, CSPG4, TGFB1, CXCL1, DNMT3B, CCND2, CDK4, CDH2, KDM5A
